Paper: PMC3814290
Gene lists read by software from the paper's tables and supplementary files (Rummagene). Names were converted to human gene symbols, whatever the organism studied; row order is not kept.

Column: 1741-7007-10-90-S5.PDF-1-Unnamed_0
Caption: known to be specific to certain cell populations in other mammals [see Additional file **5**]  Additional file 5Figure S1. Expression profiles of selected gene family members/functionally related genes along the length of the GI tract. A number of gene families were selected and the profile of specific members investigated. A. The keratins are a large gene family where the expression of individual members is associated with specific classes of epithelial/dermal layers. In this case there are numerous family members expressed in the stratified squamous epithelia of the tongue and esophagus whereas others are expressed specifically in columnar epithelia of the mid to lower GI tract. B. Expression of digestive enzymes is in most cases restricted to the small intestinal enterocytes but individual patterns of expression along the longitudinal axis of the region do vary in line with requirements. C. In common with the genes shown in B, expression of the solute transporters associated with absorption mirrors the requirement for their activity being expressed in a region-specific manner along the small and large intestine. D. Mucins play a crucial role in the lubrication and protection of the GI tract. The profiles of a number of gene family members are shown, some of which are highly expressed in the salivary gland (MUC12, MUC19), others in the stomach (MUC1, MUC5AC) and MUC4's expression is restricted to the colon. E. Regulating many aspects of GI function are a range of hormones expressed by endocrine cells that line the organ. The expression of the hormone genes shown here is largely restricted to the stomach and duodenum. F. Expression of T and B cell marker genes whose expression peaks in the ileum where the immune cell content of the organ is at its highest. G. Myosins are essential components of muscle fibers and are utilized differently in different types of muscle. In this case they segregate according to the distribution of skeletal muscle (tongue, esophagus) or smooth muscle (other regions). H. Many collagens are required for the formation of the extracellular matrix that is a major component of connective tissues and is produced by various mesenchymal cells types particularly fibroblasts. These genes are consequently observed to be expressed along the entire GI tract albeit in a region-dependent manner  Click here for file
Genes (18): MYL6 COL1A1 MYL3 MYH7 MYH1 MYH4 MYH6 COL3A1 COL6A1 COL5A2 MYL9 MYL1 COL6A2 MYH3 MYH2 COL5A1 MYL2 COL1A2

Column: 1741-7007-10-90-S5.PDF-2-Unnamed_1
Genes (6): SLC1A1 SLC10A2 SLC15A1 SLC26A3 SLC16A1 SLC11A2

Column: 1741-7007-10-90-S9.XLSX-Supp__data3_Pig_GI-tract_analys-TF_list
Caption: prefiltered to remove low intensity signals and technical artefacts, and the remaining data (from 5,1**9**)  Additional file 9Table S3. Fully annotated cluster analysis (r > 0.9, MCL inflation 1.7) of the pig gastrointestinal tract expression network. The gene/transcript membership of each cluster is defined together with a description of the average expression profile of each of the major clusters and known association of the genes with a tissue, cell type or pathway  Click here for file
Genes (204): MYF6 NR1I3 BACH2 ATXN7 ARID5B TEAD4 CENPT HEY2 TFAP2A AKNA FOXF2 AFF2 TFEC SP140 GLIS3 CREB5 NR0B2 PBRM1 FOXE1 ZSCAN29 BNC2 MYBL1 ZNF106 DLX3 YBX3 RUNX1 IKZF1 CREB3L2 BARX2 ZNF423 NFIX ZC3H14 MAF HHEX PRDM1 PDX1 FUBP1 ZNF507 BCL6B TCF3 ZNFX1 HOXA3 PAX9 NR5A2 JAZF1 FOS PKNOX2 CBFB ARID1A MEIS3 FOXN1 HOXA2 NKX3-1 TP53 TFAP2C SATB2 MYOD1 ISL1 KDM5A ZNF853 SMARCA1 TSC22D2 MLXIPL MEF2A FOXP2 IRF1 SIM1 ARX ATOH1 ARID1B SIX2 MTA1 BCL6 SP4 ZFHX4 GMEB1 BPTF HAND2 TCF21 MEOX2 PRRX1 ZBTB47 MYBL2 BRCA1 NSD2 ZBTB11 HNF4G FOXD2 PPP1R13L PARP12 AFF3 RFX6 PHF20 SMAD4 NCOA2 DDIT3 LCOR POU2F2 NRF1 BARX1 GLI3 THRA NR2F2 NR1I2 ZNF146 IRF3 ATRX SRF MBNL3 LRRFIP1 IKZF3 PSPC1 ELF4 ELF1 STAT4 ZNF804A TP63 NR1H4 STAT1 FOXM1 RFX5 ZNF365 TAF1 SIX4 SP110 ZBTB20 E2F4 STAT2 HOXC13 DNAJC1 ETS1 TTF1 PRDM4 BCLAF1 TBX15 WDHD1 ZNF385D NFATC1 PBX1 REL MLLT3 NCOA3 BNC1 SOX2 TSHZ2 EZH1 DNMT1 VDR LHX8 NKX3-2 OTX1 CREB1 TET1 GRHL3 SETBP1 ETV1 LYAR TFCP2L1 TRPS1 IRF4 BMAL2 BHLHA15 MECOM SREBF2 ZNF532 NFATC2 ZKSCAN1 ERG PPARG SPI1 SMAD9 DMRTA1 ZHX3 IRF9 MIDEAS KMT2A HOXB13 IRX3 CREB3 PAX5 ZNF697 ZNF750 ZNF148 RARG ZNF521 MYNN ZNF318 POU2F1 ZNF830 ONECUT2 USF3 MIER1 CARHSP1 IFI16 RUNX3 TSHZ1 MSX2 HNF1A NEUROD1 HOPX MBD4 GLIS1 NFKB1 CEBPA
